Paper: PMC7757356
Gene lists read by software from the paper's tables and supplementary files (Rummagene). Names were converted to human gene symbols, whatever the organism studied; row order is not kept.

Column: main.nxml--Gene_Name
Caption: Secret3D in IGR37 melanoma metastatic cells (heavy-labeled) versus IGR39 primitive melanoma cells (medium labeled) (**Table 1**)  Example of Quantitation and Analysis of the Top 50 Proteins Identified by Secret3D in IGR37 Cells (Heavy Labeled) and IGR39cells (Medium Labeled)APOELGALS3BPSERPINE2LAMC1VIMCALUPLOD3ITIH5LAMB1HMCN1SPP1P4HBLAMA4HIST1H4AENO1ACTBTNCCSPG4TFHIST1H2BNCOL1A2APPHSPA5ECM1PDIA3ALDOAAEBP1LDHATHBS1HSPG2SPARCA2MYWHAECOL6A1CLEC11AMSNCLSTN1QPCTH3F3BIGFBP2PGK1HSP90AA1HSPA8PDIA4GDF15ACTN4LDHBLMNALOXL4
Genes (49): CLSTN1 LOXL4 ACTB H2BC15 HSPA5 H4C1 HSPA8 SPP1 PDIA3 APP LAMB1 TF MSN A2M ACTN4 H3-3B ENO1 SPARC COL1A2 GDF15 ECM1 TNC PDIA4 HMCN1 ITIH5 P4HB LAMA4 CALU SERPINE2 VIM LMNA THBS1 CLEC11A LDHA LGALS3BP APOE IGFBP2 HSPG2 PLOD3 CSPG4 LAMC1 ALDOA YWHAE QPCT HSP90AA1 LDHB COL6A1 AEBP1 PGK1
